Paper: PMC10695916
Gene lists read by software from the paper's tables and supplementary files (Rummagene). Names were converted to human gene symbols, whatever the organism studied; row order is not kept.

Column: 43556_2023_Article_156.nxml--Target
Caption: type 1 receptor (CGRPR), received FDA approval in 2018 for the treatment of migraines [**3**]  The antibody drugs for GPCRsCGRPCCR4CCR5GPRC5DGCGRCCR2CXCR1 and CXCR2C5aR1PAC1RETARSSTR2CB1CXCR4CCR7CXCR5
Genes (12): ADCYAP1R1, CCR2, CCR4, CCR5, CCR7, CNR1, CXCR4, CXCR5, EDNRA, GCGR, GPRC5D, SSTR2
